Paper: PMC6156539
Gene lists read by software from the paper's tables and supplementary files (Rummagene). Names were converted to human gene symbols, whatever the organism studied; row order is not kept.

Column: ACEL-17-e12817-s006.csv--Unnamed_2
Caption: Drosophila photoreceptors have predicted human orthologs associated with human eye disease (Supporting Information Table **S5**)  Click here for additional data file
Genes (7): PEX7 NMNAT1 WHRN CDH23 USH1C ZNF408 CYP4V2
